Source: Rummagene, which extracts columns of genes from supplementary tables. Genes are given as human symbols even where the study used another organism, and not in the table's order.

Genes (841): AACS, AARS2, ABCB10, ABCB4, ABCC10, ABHD11, ABHD12, ABL2, ACAP3, ACBD4, ACCS, ACOX3, ACSL4, ACSM3, ACTR1B, ACTR3C, ACYP2, ADA2, ADAM17, ADAM28, ADAMTS6, ADARB1, ADAT2, ADCY3, ADCY7, ADGRE2, ADGRG7, ADIPOR2, AFF3, AFG2A, AGAP4, AGBL2, AGBL3, AHCYL2, AK3, AKAP11, AKAP7, ALG9, ALS2, AMMECR1, ANKAR, ANKH, ANKRD11, ANKRD23, ANKRD26, ANKRD36, ANKRD36B, ANKRD36C, ANO9, AOPEP, APBB3, ARFGEF2, ARHGAP22, ARHGEF12, ARL11, ARL17A, ARL17B, ARL4C, ARMCX4, ARRDC5, ARSG, ASTE1, ASXL1, ATAD1, ATAD3B, ATG10, ATG2A, ATP10D, ATP7A, ATP8B2, AUH, AUTS2, AXIN1, AZIN1, BACH1, BACH2, BAK1, BBS7, BCL11A, BCL2L1, BCL2L13, BCLAF3, BICDL1, BICRAL, BIN1, BIRC6, BLTP1, BLZF1, BMP2K, BOLA1, BORA, BRD1, BRD8, BRD9, BROX, BTRC, C12orf42, C19orf12, C1GALT1, C1orf159, C3orf38, C5orf24, C9orf85, CA5B, CABIN1, CACNA1A, CAMKMT, CAMLG, CAPRIN2, CAPS2, CARF, CATSPER2, CBFA2T2, CBR4, CCAR1, CCDC107, CCDC142, CCDC18, CCDC57, CCDC61, CCDC7, CCL28, CCP110, CCSER1, CD6, CDC42BPB, CDC42SE2, CDIN1, CDK19, CDK5R1, CDKL1, CEACAM21, CENPK, CEP135, CEP164, CEP192, CEP295, CEP43, CEP63, CEP68, CEP83, CEP89, CFAP44, CHD1L, CHD7, CHD9, CHIT1, CHL1, CHMP7, CHST11, CHSY1, CLASP2, CLDN12, CLEC17A, CLHC1, CLIC4, CLOCK, CMIP, CMSS1, CMTR2, CNNM3, CNPY3, CNR2, COL19A1, COL9A3, COMMD10, COQ2, COQ4, CPSF1, CPSF6, CPT1B, CREB3L2, CREBZF, CRELD1, CROCC, CSGALNACT2, CSPP1, CTBS, CTSC, CUL5, CYB5R3, CYB5R4, D2HGDH, DCAF1, DCAF10, DCAF16, DCAF6, DCAKD, DENND2B, DENND6A, DESI2, DEXI, DGCR2, DHX16, DHX32, DHX38, DIAPH2, DIP2B, DNA2, DNAAF5, DNAH1, DNAH11, DNAJA4, DNHD1, DNMBP, DOCK7, DOT1L, DPH6, DPY19L3, DPY19L4, DRAM2, DSE, EDEM1, EDEM2, EDEM3, EFCAB5, EFCAB7, EGLN1, EGR3, EIF3C, EIF3CL, ELAPOR2, ELL3, EMSY, ENGASE, EOLA2, EPHB6, EPM2A, EPM2AIP1, EPS15L1, ERCC6, ERGIC2, ERI2, ERO1B, ESF1, ESR2, EVI5, FAM149B1, FAM168A, FAM177B, FAM227B, FAM228B, FANCG, FARS2, FBRSL1, FBXL14, FBXO10, FBXO34, FBXO41, FBXO42, FBXO46, FBXW8, FCGBP, FER, FGD2, FGR, FHIP1B, FHIP2B, FKTN, FLVCR1, FLYWCH1, FMO5, FOXJ3, FRK, FYCO1, G6PD, GAB2, GALNT10, GAPT, GBF1, GBP4, GBP5, GEMIN5, GFM2, GGCX, GGNBP2, GGT7, GIGYF1, GK5, GMDS, GNG8, GNGT2, GNPDA2, GOLGA1, GOLGA3, GOLGA8A, GPHRB, GPR132, GPR137B, GSAP, GSE1, GTF2H4, GTF2IRD2, GUF1, H2AC6, H2BC11, H2BC15, H3C4, H4C16, H4C8, HACD2, HACE1, HDAC4, HDAC8, HEATR3, HEBP2, HECTD1, HECTD3, HECTD4, HELQ, HEMK1, HERC1, HERC4, HINFP, HIVEP2, HLA-DRB5, HMBOX1, HMGCS1, HNRNPF, HS1BP3, HS2ST1, HSH2D, HSPBAP1, HYOU1, IFT52, IGFLR1, IGHMBP2, IKZF2, IKZF5, IL12RB1, IMMP2L, INPP5D, INVS, IQCB1, IQGAP2, IQSEC1, IRAK3, IRF4, ITGB7, ITIH4, ITSN2, JAK2, KANTR, KATNBL1, KCNK6, KCNN4, KCTD21, KDM1A, KDM2B, KDM8, KHDRBS2, KIF27, KIN, KLHL27, KMT2D, KPNA5, KRABD5, KYAT1, KYAT3, L3MBTL1, LAMA5, LCORL, LDLRAD4, LHPP, LILRB1, LOXL2, LPGAT1, LPP, LRRC27, LRRC37B, LRRC69, LTBP4, LTV1, MACC1, MAD1L1, MANBA, MAP3K10, MAP3K7, MAP3K7CL, MAPKAPK5, MAST3, MAVS, MBNL1, MBTD1, MEA1, MED13L, MED21, METTL15, METTL25, METTL4, MGA, MGAT1, MIDN, MIS12, MLLT10, MOB3B, MRM2, MRPL18, MRPL36, MRPS26, MRPS28, MRS2, MS4A14, MSH5, MTBP, MTHFD2, MTHFD2L, MTMR2, MXD4, MYCBP2, MYCBPAP, MYL5, MYO15B, MZF1, N4BP2L2, NAGLU, NAXD, NBEAL1, NBEAL2, NBPF11, NBPF15, NBPF26, NBPF3, NBPF8, NBPF9, NDUFAF3, NDUFAF6, NEK1, NETO1, NEU3, NEURL4, NFX1, NIBAN1, NIPAL2, NISCH, NKTR, NMNAT1, NMNAT3, NOD1, NOP9, NPIPB5, NPRL3, NSUN3, NSUN6, NUP43, OBSCN, OGFRL1, ORC3, OSBPL3, OSGEPL1, OTUD3, OXCT1, P2RX4, P2RY10, P2RY14, P2RY8, P4HA1, PABIR3, PACC1, PACRGL, PAN3, PARP11, PARP12, PARP9, PASK, PATL1, PATL2, PAX5, PCDH9, PCED1B, PCGF5, PCNX2, PCNX3, PDE4D, PDE8A, PDSS2, PEAK1, PER2, PGAM5, PHC1, PHC3, PHKA2, PHRF1, PHTF1, PIDD1, PIGL, PKD1, PKP4, PLEKHG1, PLGLB1, PLXNA3, PMS2, PNOC, PNPLA7, POFUT2, POGK, POLI, POLR2J3, POM121C, POMT2, POU6F1, PPARA, PPARD, PPP1R12B, PPP1R13B, PPP3CC, PRELID3A, PRKAB2, PRKAG2, PRKD3, PRMT3, PRPF38B, PRPF40A, PRR14, PRR3, PRRC2B, PRRC2C, PSKH1, PSMA1, PTER, PTRH2, PTS, PUM2, PWWP2A, PYROXD2, QRSL1, QSOX2, R3HCC1L, RAD54L2, RALGAPA1, RALGAPA2, RALGPS1, RANBP10, RARS2, RASA2, RASA3, RBL1, RBM26, RBM38, RBM4, RBM48, RBSN, RCBTB1, REPIN1, RFX7, RGPD5, RIC3, RIF1, RIMKLB, RIOK2, RNASEH1, RNF185, RNF216, RPE, RPP38, RPRD1B, RPS6KB1, RRAGB, RUFY2, SAMD12, SAMD4A, SARS2, SCAI, SEC16A, SEC24A, SEC24D, SELENOI, SELENOO, SERF1B, SERPINB8, SERTAD3, SFXN4, SH2B1, SH2B2, SIDT1, SIRT6, SLC20A2, SLC23A2, SLC25A53, SLC27A5, SLC2A6, SLC2A8, SLC35B3, SLC36A1, SLC36A4, SLC37A1, SLC38A11, SLC38A5, SLC38A6, SLC38A7, SLC39A10, SLC68A1, SLC6A16, SLC9A7, SLC9A8, SLC9A9, SLF2, SLMAP, SMC2, SMC5, SMG6, SMIM12, SMIM14, SMPD2, SMURF1, SMYD3, SNN, SNX30, SOX5, SP2, SPAG9, SPG7, SPIN2B, SPNS1, SPTAN1, SRBD1, SRGAP2B, STARD4, STARD9, STEAP1B, STK36, STK38, SUMF1, SUPT7L, SYN3, SYNE2, TAF11, TAF1A, TARBP1, TASOR2, TBC1D32, TBC1D3B, TBC1D8B, TBCD, TCEANC, TCF12, TCF20, TEC, TEX35, TFDP1, TGFB3, TGFBRAP1, THRAP3, TIAM2, TIGD7, TIPE2, TIPIN, TLR1, TMCC1, TMEM117, TMEM128, TMEM164, TMEM175, TMEM183A, TMEM185A, TMEM260, TMEM38B, TMEM39B, TMEM41A, TMEM59, TMEM67, TMEM71, TMSB15B, TMTC4, TNFAIP3, TNFSF12, TNRC18, TOM1, TOM1L2, TOP3B, TOR1AIP2, TPRA1, TPST1, TPST2, TRABD2A, TRAK2, TRAPPC9, TRDMT1, TRIM4, TRIM52, TRIOBP, TRMT61B, TRRAP, TSC1, TSLIG3C, TSNARE1, TSPAN14, TSTD2, TTC13, TTC21A, TTC21B, TTC24, TTC39C, TTC7B, TTF1, TTL, TTN, TUBD1, TUBGCP5, TULP4, TXN2, TYSND1, TYW2, UBFD1, UCKL1, UEVLD, UFM1, UHRF2, ULK4, UMAD1, UPF3A, URGCP, USP19, USP25, USP40, USP9X, UTY, UVSSA, VAPB, VILL, VPS13B, VPS13D, VPS33B, VPS45, VRK2, VSIG10, WAPL, WDFY4, WDPCP, WDR19, WDR27, WDR37, WDR89, WDR90, WHAMM, WIPI1, WWOX, XAF1, XKR6, YAF2, YARS2, YBEY, YEATS2, YTHDC1, YTHDF3, ZBP1, ZBTB18, ZBTB20, ZBTB24, ZBTB25, ZBTB35, ZBTB5, ZC3H12A, ZCCHC7, ZDHHC21, ZDHHC23, ZDHHC24, ZEB1, ZFAND4, ZFP62, ZFYVE1, ZFYVE27, ZGRF1, ZHX2, ZHX3, ZKSCAN1, ZMYM5, ZNF133, ZNF202, ZNF225, ZNF232, ZNF235, ZNF248, ZNF250, ZNF254, ZNF26, ZNF260, ZNF28, ZNF283, ZNF32, ZNF333, ZNF337, ZNF383, ZNF415, ZNF429, ZNF431, ZNF432, ZNF439, ZNF44, ZNF45, ZNF493, ZNF514, ZNF516, ZNF518A, ZNF518B, ZNF519, ZNF532, ZNF559, ZNF559-ZNF177, ZNF571, ZNF587, ZNF589, ZNF600, ZNF611, ZNF623, ZNF624, ZNF646, ZNF654, ZNF66, ZNF664, ZNF680, ZNF682, ZNF708, ZNF718, ZNF726, ZNF746, ZNF761, ZNF773, ZNF776, ZNF783, ZNF787, ZNF789, ZNF81, ZNF814, ZNF830, ZNF831, ZNF839, ZNF846, ZNF85, ZNF852, ZNF860, ZNF862, ZNHIT6, ZRANB1, ZRANB3, ZRSR2, ZSCAN16, ZSCAN2, ZSCAN25, ZSCAN29, ZSCAN5A
Column: Table_2.xlsx-tNBC_B-gene_name

Genes (839): AAGAB, ABCB10, ABCB4, ABCC1, ABCC10, ABCD4, ABHD6, ABRAXAS1, ACACA, ACBD4, ACCS, ACP2, ACSL4, ACTR3C, ADA2, ADAM17, ADAM28, ADAT2, ADCY3, ADCY7, ADIPOR2, AFF3, AFG1L, AFG2A, AFMID, AGAP4, AGBL2, AHCYL1, AHCYL2, AHDC1, AIM2, AIMP1, AK9, AKAP11, ALS2, AMMECR1, ANGPTL6, ANKAR, ANKRD11, ANKRD13C, ANKRD23, ANKRD26, ANKRD36, ANKRD36C, ANO9, AOPEP, AP3S1, APOL2, ARB2A, ARFGEF2, ARHGEF12, ARL11, ARL17A, ARL4C, ARMCX4, ARRDC5, ASAP3, ASH2L, ASTE1, ASXL1, ATAD1, ATAD3B, ATG10, ATG2A, ATP10D, ATP6V0A2, ATP7A, ATXN7, ATXN7L1, AUH, AUTS2, B3GALT4, B4GALT4, BAALC, BACH1, BACH2, BAK1, BAZ2A, BCL11A, BCLAF3, BDH1, BICRAL, BIN1, BIRC6, BLM, BLTP1, BOLA1, BORCS5, BRAF, BRCA1, BRD3, BRD8, BRD9, BRIP1, C12orf42, C19orf12, C1GALT1, C1S, C2CD2, C3orf38, C5AR1, C5orf63, C9orf85, CA13, CA5B, CAMKMT, CAMLG, CARD11, CASP10, CATSPER2, CATSPERG, CBFA2T2, CBFA2T3, CBR4, CBY1, CC2D1A, CCDC107, CCDC122, CCDC141, CCDC18, CCDC7, CCDC77, CCDC88A, CD1D, CD320, CD6, CDAN1, CDC34, CDC42SE2, CDIN1, CDK12, CDK5R1, CDKL1, CDYL, CEACAM21, CELSR1, CENATAC, CENPK, CEP164, CEP192, CEP290, CEP295, CEP68, CEP72, CEP85L, CHD1L, CHD7, CHD9, CHL1, CHMP7, CHST11, CLASP2, CLCN6, CLEC17A, CLHC1, CLK2, CLYBL, CMIP, CMSS1, CMTM7, CMTR2, CNPY3, CNR1, CNR2, CNST, COA1, COG1, COL19A1, COMMD10, COQ2, COQ4, CPAP, CPM, CPQ, CPSF6, CRAMP1, CREBZF, CRELD1, CRIM1, CRIP3, CROCC, CSAD, CSRNP1, CTBS, CUL9, CYB5R4, DAAM1, DAG1, DARS2, DBF4B, DCAF10, DCAF16, DCAF17, DCAKD, DDX60L, DENND2B, DENND6A, DESI2, DET1, DEXI, DGCR2, DGKD, DHDDS, DHFR, DHX16, DHX38, DIAPH2, DIP2A, DIP2B, DNAAF5, DNAH1, DNAH11, DNHD1, DNMBP, DOCK7, DPF3, DPP8, DPY19L3, DRAM2, DROSHA, DSE, DVL1, E4F1, EDEM1, EDEM2, EDEM3, EEA1, EFCAB13, EFCAB5, EGLN1, EGR3, EHMT1, ELAPOR2, ELL3, EMSY, ENGASE, EPHB6, EPM2AIP1, EPN2, ERCC6, ERGIC2, ERI2, ESR2, ESRRA, EVI5, EXOC6, EYA3, FAHD2A, FAM149B1, FAM156A, FAM177B, FAM219B, FAM222B, FAM227B, FAM228B, FAM24B, FAN1, FARSB, FBXO15, FBXO42, FBXO46, FBXO9, FBXW8, FCRL2, FCSK, FGD2, FGR, FHIP1B, FHIP2B, FIGNL1, FIRRM, FKTN, FLAD1, FLVCR1, FN3KRP, FOCAD, FOXJ3, FRA10AC1, FUBP3, FYCO1, GALNT10, GALNT7, GAPT, GBF1, GBP4, GBP5, GEMIN5, GEN1, GGCX, GGNBP2, GIGYF1, GIN1, GK5, GLDC, GLMN, GMCL1, GMDS, GOLGA1, GOLGA3, GOLGA8A, GOLGA8N, GOLT1B, GPATCH1, GRAMD2B, GRAMD4, GRAPL, GRK5, GSAP, GSE1, GSN, GTF2H2, GTF2IRD2, GUF1, H2AC6, H2BC15, H2BC5, H3C4, H4C16, H4C8, H6PD, HAAO, HACE1, HDAC8, HEATR3, HEATR6, HEBP2, HECTD3, HECTD4, HEMK1, HERC1, HINFP, HLCS, HMBOX1, HNRNPF, HP1BP3, HYOU1, IFT122, IGFLR1, IGHMBP2, IKBKE, IKZF2, IL9R, INPP4A, INPP5D, INTS4, IQCB1, IQSEC1, IRF4, IRGQ, ITIH4, ITSN2, JAK2, KANTR, KATNAL2, KATNIP, KBTBD2, KCNK6, KCTD21, KDM1A, KHDRBS2, KIF27, KIN, KLHL18, KLHL42, KMT2D, KRABD3, KYAT1, L3MBTL1, L3MBTL4, LCOR, LDLRAD4, LHFPL2, LHPP, LINS1, LIPE, LPGAT1, LPP, LRP8, LRRC37A2, LRRC37A3, LRRC69, LRTOMT, LSM12, LSS, MAD1L1, MANBAL, MAP3K10, MAPK1IP1L, MAPKAPK3, MAPKAPK5, MARCHF5, MAST3, MBNL1, MBTD1, MCU, MEA1, MED21, MEF2D, MELTF, METTL15, METTL25, METTL25B, METTL2A, METTL4, MGA, MICA, MICU3, MIER2, MINK1, MMS19, MOB2, MOB3B, MOV10, MREG, MRM2, MRPL18, MRPS28, MRPS9, MRS2, MSH5, MTERF1, MTHFS, MTRF1, MUS81, MXD4, MYCBP2, MYO15B, MYO18A, N4BP2, N4BP2L2, NAGLU, NBAS, NBEAL1, NBEAL2, NBPF10, NBPF11, NBPF15, NBPF26, NBPF3, NBPF8, NBPF9, NCOA3, NCOA6, NDUFAF3, NDUFAF5, NDUFAF6, NEIL2, NEK1, NEU3, NHERF1, NIF3L1, NIPAL2, NKTR, NOD1, NOP9, NPIPB2, NR1H3, NSD1, NSUN6, NT5C2, NUCB2, NUDCD3, OBSCN, OGFRL1, ORC3, OTUD3, OXCT1, P2RX4, P2RY10, P2RY14, PABIR3, PAN3, PARP9, PATL1, PATL2, PAX5, PCBD2, PCBP3, PCED1B, PCGF5, PCNT, PCNX2, PCNX3, PCYOX1L, PCYT1A, PDE4D, PDPR, PDSS2, PEAK1, PECR, PER2, PGAM5, PGAP2, PHACTR4, PHC2, PHC3, PHIP, PHKA2, PHTF1, PIDD1, PIGC, PIGL, PIK3CD, PIK3CG, PIN4, PIP4K2B, PIP5K1C, PKP4, PLA2G4C, PLAGL1, PLEKHA1, PLEKHG1, PLOD3, PLXNA3, PMS2, PNOC, PNPT1, POFUT1, POFUT2, POGK, POLG2, POLL, POU6F1, PPARA, PPARD, PPCDC, PPP1R12B, PPP1R13B, PPP3CA, PPP3CC, PRCD, PRH1, PRIMPOL, PRKAB2, PRKAG2, PRKCZ, PRKD3, PRKDC, PRMT3, PRMT9, PRPF38B, PRPF40B, PRRC2B, PRRC2C, PSMA1, PTPRA, PTS, PUM2, PWWP2A, PYROXD2, PYURF, QSOX2, R3HCC1L, RAB43, RAD54L2, RAI1, RALGAPA1, RASA2, RASSF1, RB1, RBL1, RBM26, RBM38, RBM4, RBSN, REPIN1, REV3L, RFX7, RIC1, RIC3, RIOK2, RNF126, RNF185, RNF216, RNF38, RNF44, RNF8, RNGTT, RPP38, RPS6KB1, RRAGB, RUFY1, RUFY2, RWDD1, SAMD4A, SAMHD1, SANBR, SARM1, SAYSD1, SCAI, SCAPER, SCO2, SDHAF4, SEC16A, SEC24D, SELENOI, SELENOO, SETD4, SETD6, SETDB2, SGCE, SH2B2, SH2D6, SLC12A7, SLC14A1, SLC20A2, SLC23A2, SLC25A53, SLC27A5, SLC2A6, SLC35B3, SLC36A4, SLC37A1, SLC38A11, SLC6A16, SLC71A2, SLC9A7, SLC9A8, SLF2, SLFN12L, SLMAP, SMARCAL1, SMC2, SMC5, SMG6, SMG9, SMIM14, SMIM8, SMPD2, SMURF1, SNED1, SNN, SPAG9, SPAST, SPECC1, SPG7, SPIN2B, SPRTN, SPTAN1, SRBD1, SRGAP2B, SRSF8, STARD4, STARD9, STEAP1B, STK11, STK32C, STK36, STK38, SUCLA2, SUPT7L, SUSD1, SUSD3, TAF2, TAF6L, TARBP1, TASOR2, TBC1D2B, TBC1D32, TCEANC, TDRD3, TEC, TEX35, TFDP1, TFE3, THRAP3, TIAM2, TIGD7, TLR1, TM2D1, TM9SF4, TMCC1, TMCO6, TMEM120A, TMEM143, TMEM183A, TMEM234, TMEM245, TMEM260, TMEM38B, TMEM59, TMEM67, TMEM71, TMTC4, TNFAIP3, TNFRSF1B, TNRC18, TOR1AIP2, TPCN2, TRABD2A, TRAK1, TRAK2, TRAPPC9, TRIM38, TRIM39, TRIM52, TRIM66, TRIO, TRIT1, TRMT10B, TRMT61B, TRRAP, TSC1, TSLIG1, TSLIG3C, TTC12, TTC21A, TTC32, TTC38, TTF1, TTL, TTLL5, TTN, UBFD1, UEVLD, UHRF2, ULK4, UMAD1, UPF3A, URGCP, USP24, USP4, USP40, USP53, USP9X, VARS1, VILL, VPS13B, VPS13D, VPS33B, VPS45, VRK2, VSIG10, WAPL, WDFY4, WDR19, WDR27, WDR37, WDR62, WDR89, WDR90, WHAMM, WHR1, WWOX, WWP1, XKR6, XPNPEP3, YARS2, YEATS2, YTHDF3, ZAP70, ZBTB18, ZBTB20, ZBTB24, ZBTB25, ZBTB35, ZBTB37, ZC3H12A, ZC3H7B, ZCCHC7, ZDHHC21, ZDHHC23, ZDHHC7, ZEB1, ZER1, ZFAND4, ZFP30, ZFP41, ZFP62, ZFP82, ZGRF1, ZHX2, ZHX3, ZKSCAN1, ZMIZ1, ZMYM5, ZNF133, ZNF140, ZNF146, ZNF202, ZNF225, ZNF227, ZNF232, ZNF235, ZNF248, ZNF254, ZNF28, ZNF283, ZNF317, ZNF32, ZNF337, ZNF383, ZNF418, ZNF419, ZNF431, ZNF439, ZNF44, ZNF45, ZNF471, ZNF487, ZNF510, ZNF514, ZNF516, ZNF518A, ZNF518B, ZNF559, ZNF571, ZNF580, ZNF586, ZNF587, ZNF600, ZNF611, ZNF613, ZNF616, ZNF623, ZNF654, ZNF665, ZNF680, ZNF682, ZNF707, ZNF718, ZNF746, ZNF765, ZNF773, ZNF776, ZNF783, ZNF787, ZNF814, ZNF831, ZNF846, ZNF85, ZNF852, ZNF862, ZRANB1, ZRSR2, ZSCAN25, ZSCAN32, ZSCAN5A, ZSWIM7
Column: Table_2.xlsx-tNBC_C-gene_name

Genes (902): A4GALT, AACS, AAMDC, ABCA6, ABCB10, ABCB4, ABCC10, ABHD5, ABHD6, ACACB, ACAD10, ACOX3, ACP2, ACSL4, ACTR3C, ADA2, ADAM17, ADAM28, ADAM32, ADAT2, ADCY3, ADCY7, ADIPOR2, AFF3, AFG1L, AFG2A, AGAP4, AGO4, AIM2, AK3, AKAP11, ALG11, AMMECR1L, AMPD2, ANGEL2, ANGPTL6, ANKMY1, ANKRD26, ANKRD36, ANKRD36B, ANKRD36C, ANKRD37, ANKRD6, ANO9, AOPEP, APOL2, ARFGEF2, ARFIP1, ARG2, ARHGEF12, ARHGEF7, ARMCX3, ARMCX4, ARPC4-TTLL3, ARRDC3, ASTE1, ASTL, ASXL1, ATAD1, ATAD3B, ATF7, ATG10, ATG16L1, ATG2A, ATP11A, ATP13A4, ATP7A, ATRIP, ATXN2, ATXN7, AUH, AUTS2, B3GALT4, B4GALT4, B4GALT7, BACH1, BACH2, BCAR3, BCL11A, BCL2L1, BCLAF3, BICRAL, BIN1, BIRC6, BLTP1, BLZF1, BMF, BMP2K, BORA, BRAT1, BRD8, BRF1, BRIP1, BTBD10, BTNL9, C12orf76, C16orf54, C19orf12, C1GALT1, C21orf58, C2CD2L, C2orf76, C5AR1, C5orf24, C5orf63, CA5B, CADPS, CAMLG, CAPS2, CATSPER2, CBFA2T2, CBR4, CC2D1A, CCDC107, CCDC122, CCDC134, CCDC141, CCDC15, CCDC150, CCDC159, CCDC171, CCDC18, CCDC22, CCDC66, CCDC7, CCSER1, CD47, CD72, CDADC1, CDAN1, CDC42SE2, CDIN1, CDK14, CDKL1, CEACAM21, CENATAC, CENPE, CENPI, CENPQ, CEP112, CEP128, CEP164, CEP192, CEP295, CEP57, CEP72, CEP83, CEP85L, CEPT1, CERS4, CFAP119, CFAP20DC, CFAP251, CFAP44, CHD1L, CHD7, CHD9, CHMP7, CHST11, CHSY1, CIT, CLASP2, CLDN12, CLHC1, CMPK2, CMSS1, CMTR2, CNOT6, CNR1, CNR2, CNTLN, CNTRL, COL4A3, COL9A2, COMMD10, COQ6, CORO7, CPQ, CPSF6, CRACD, CREBZF, CRHBP, CRIP3, CROCC, CRYGS, CSAD, CSGALNACT2, CSNK1G1, CSPP1, CTBS, CTC1, CTH, CUL5, CUL9, CYB5R4, DAPP1, DBF4B, DCAF10, DCAF16, DCAF4, DCAKD, DDHD1, DDIAS, DENND1B, DENND2B, DENND4B, DENND6A, DET1, DEXI, DGKE, DGKG, DHRS12, DHX16, DHX35, DIAPH2, DIP2B, DMC1, DNAH1, DNAI4, DNHD1, DNMBP, DOCK7, DPEP2, DPY19L2, DPY19L3, DRAM2, DSE, E2F2, E2F7, EDEM1, EDEM2, EDEM3, EME2, EML6, EMSY, ENGASE, ENOSF1, ENOX2, ENTPD5, EOGT, EPHX2, EPM2AIP1, EPN2, ERCC8, ERI2, ERLIN1, ERMAP, ERN1, ESR1, ESR2, EVI5, EXO1, EXO5, EXT1, FAM120A, FAM149B1, FAM174B, FAM185A, FAM194C, FAM219B, FAM228B, FAM24B, FAM81A, FAN1, FANCB, FANCL, FANCM, FARS2, FBRSL1, FBXL14, FBXO16, FBXO34, FBXO42, FBXO46, FBXW8, FER, FGD2, FGD3, FHIP1B, FHIT, FHOD3, FKTN, FLVCR1, FMNL2, FMO4, FNDC1, FOCAD, FOXP1, FRYL, FUBP3, GAB3, GADD45A, GALNT14, GARNL3, GAS2L3, GBF1, GCC2, GDPD5, GEN1, GFI1, GFOD1, GGCX, GGNBP2, GIGYF1, GK5, GLMN, GMDS, GNGT2, GOLGA1, GOLGA3, GOLGA5, GPATCH3, GPCPD1, GPHN, GPLD1, GPT2, GRAMD4, GRAPL, GRK5, GSAP, GTF2IRD2, GUF1, GZF1, H2AC6, H2BC11, H2BC15, H2BC5, H3C4, H4C16, H4C8, HACE1, HDAC8, HEATR3, HEATR5A, HEATR5B, HECTD3, HECTD4, HELQ, HEMK1, HERC1, HLA-DMA, HMBOX1, HNRNPF, HOMER2, HRK, HSPBP1, HYLS1, IFT88, IKBKE, IKZF2, IL12RB1, IL18BP, IL1RAP, IL4R, INPP4A, INPP5F, INTS4, INVS, IQCB1, IQGAP3, IQSEC1, IRF4, ITIH4, ITPRIPL2, ITSN2, JDP2, JMJD4, KANK1, KANSL1L, KANTR, KATNAL1, KATNAL2, KATNBL1, KATNIP, KCNAB3, KCNK6, KCNMA1, KCNMB4, KCNQ5, KDM6B, KIAA0232, KIF24, KIF27, KLHL18, KLHL3, KLRG1, KMT2D, KPNA5, L2HGDH, L3HYPDH, LCOR, LDLRAD4, LETM2, LGMN, LHFPL2, LHPP, LINS1, LOC102724594, LRIG1, LRRC14, LRRC37A2, LRRC69, LSS, LTN1, LYSMD3, MAD1L1, MAIP1, MAML3, MANBA, MAP3K10, MAP3K14, MAP3K7CL, MARCHF8, MAST3, MAST4, MBOAT2, MBTD1, MCM9, MEA1, MED12L, MELTF, METTL25, METTL25B, MGA, MGAT3, MICU3, MKNK1, MMS19, MMS22L, MNMIP1, MNT, MRPL18, MRPL36, MRPS26, MRPS27, MRPS28, MRS2, MSANTD2, MSH5, MTCL2, MTCP1, MTHFD2L, MTHFS, MTMR9, MTOR, MTPAP, MYEF2, MYLIP, MYO15B, N4BP2, N4BP2L2, NAA38, NAGA, NAGK, NAGPA, NAPB, NBEAL1, NBEAL2, NBPF1, NBPF11, NBPF15, NBPF19, NBPF26, NBPF3, NBPF8, NBPF9, NCKIPSD, NCOA5, NCOR2, NEK1, NEU1, NEU3, NEURL4, NF1, NFX1, NFYA, NIPAL2, NISCH, NKTR, NLRP1, NMNAT3, NMRK1, NSD1, NSUN6, NUBPL, NUCKS1, NUDCD3, OGFRL1, ORC3, OSBP2, OSBPL3, OSBPL7, OTUD3, OTUD5, P4HA1, PABIR3, PACC1, PACRGL, PAN3, PARN, PATL1, PATL2, PAX5, PCBD2, PCCA, PCGF5, PCNT, PCNX1, PCNX2, PCNX3, PCSK7, PDE4D, PDP1, PDSS1, PDSS2, PEAK1, PER2, PEX26, PGAM5, PGBD2, PHACTR1, PHC3, PHLPP2, PHTF1, PIGC, PIGL, PIK3CG, PKD2, PKP4, PLA2G4C, PLA2G6, PLCXD1, PLEKHG1, PLEKHG2, PLEKHG7, PLK2, PLK3, PLPP5, PLXNA3, PLXNB2, PNISR, PNOC, PNPLA7, POGLUT1, POLQ, POLR1E, POLR2M, POMT1, POMT2, PPARA, PPP1R3E, PPP3CC, PRH1, PRKCH, PRKD3, PRKDC, PRPF38B, PRPF40A, PRPSAP2, PRR14, PRRC2B, PRRC2C, PSRC1, PTCH1, PTGER4, PUM2, PWWP2A, PYROXD2, PYURF, QSOX2, RAB12, RAB27A, RAB28, RABGAP1, RABL2A, RABL2B, RAD54B, RAI1, RALGAPA1, RAPGEF1, RAPGEF2, RARS2, RASA2, RASA4, RBL1, RBM26, RBM38, RBM4, RBM48, RBM6, RBSN, RC3H2, RECQL4, RER1, REV1, RFWD3, RFX7, RGPD2, RGS3, RGS8, RHBDD1, RIC3, RIF1, RIOX2, RIPK3, RIPOR2, RMDN2, RMI1, RNASEH1, RNF185, RNF216, RNF38, ROGDI, RPF2, RPGR, RPP38, RPRD1B, RPS6KB1, RRAGB, RRM2, RTEL1, RUFY2, SAC3D1, SAMD12, SAMD4A, SAMHD1, SCAI, SCLT1, SCMH1, SCO2, SCYL3, SDHAF4, SEC16A, SEC24D, SEC61A2, SELENOO, SETD4, SETDB2, SGMS1, SH2B2, SH2D6, SHANK2, SIRT5, SLC12A8, SLC20A2, SLC23A1, SLC23A2, SLC25A44, SLC25A53, SLC27A5, SLC30A6, SLC35B3, SLC35E3, SLC36A4, SLC38A6, SLC4A8, SLC68A1, SLC6A6, SLC7A7, SLC9A7, SLC9A8, SLCO4A1, SLF2, SLMAP, SLX4, SLX4IP, SMC2, SMC5, SMG6, SMIM14, SMPD2, SMPDL3A, SMURF1, SMYD3, SNED1, SNN, SNTA1, SNX19, SP140, SPAG16, SPG7, SPINK2, SPNS1, SRGAP2B, SRSF8, SSX2IP, ST20-MTHFS, ST7L, STARD4, STK11IP, STK38, STK39, SUGCT, SUPT7L, SUSD3, SYT11, TAPBPL, TARBP1, TASOR2, TBC1D32, TBC1D8B, TCEANC, TCP11L2, TDRD3, TEC, TERF2, TERT, TEX35, TEX9, TFDP1, TFEC, THRAP3, TIAM2, TLR1, TMCC1, TMCO4, TMEM106A, TMEM128, TMEM156, TMEM168, TMEM183A, TMEM185A, TMEM260, TMEM267, TMEM41A, TMEM52B, TMEM59, TMEM67, TMTC4, TNFAIP3, TNRC18, TOB1, TOMM34, TOPORS, TOR1AIP2, TPCN2, TPP2, TPRA1, TPRG1, TRAF5, TRAK1, TRANK1, TRAPPC9, TRIB2, TRIM39, TRIM4, TRIM52, TRIM66, TRMT10B, TSC1, TSC22D2, TSGA10, TSLIG3C, TSNARE1, TSPYL2, TTC12, TTC13, TTC14, TTC21A, TTC23, TTC24, TTF1, TTL, TTN, TULP4, TXN2, TXNDC16, UBE3B, UFM1, UGGT2, UHRF2, ULK4, URGCP, USP12, USP40, USP53, USP54, USP9X, UXS1, VARS1, VILL, VPS13B, VPS13D, VSIG10, WAPL, WASHC2C, WDFY4, WDPCP, WDR19, WDR27, WDR3, WDR37, WDR47, WDR59, WDR62, WDR89, WHAMM, WHR1, WIPI1, WRAP53, XAF1, XKR6, XPA, XRN2, XRRA1, XXYLT1, YARS2, YEATS2, YTHDC2, ZAP70, ZBTB18, ZBTB20, ZBTB21, ZBTB24, ZBTB25, ZBTB34, ZBTB35, ZBTB6, ZC3H12A, ZC3H13, ZCCHC2, ZCCHC7, ZDHHC21, ZDHHC23, ZFAND3, ZFAND4, ZFP30, ZFP41, ZFP62, ZFYVE27, ZGRF1, ZHX2, ZKSCAN1, ZKSCAN5, ZMYM1, ZMYM3, ZMYM5, ZMYND19, ZNF10, ZNF138, ZNF202, ZNF212, ZNF227, ZNF248, ZNF254, ZNF266, ZNF274, ZNF283, ZNF320, ZNF333, ZNF335, ZNF350, ZNF383, ZNF397, ZNF41, ZNF418, ZNF420, ZNF429, ZNF431, ZNF432, ZNF439, ZNF44, ZNF445, ZNF45, ZNF507, ZNF514, ZNF518A, ZNF518B, ZNF525, ZNF529, ZNF568, ZNF577, ZNF592, ZNF600, ZNF611, ZNF615, ZNF623, ZNF644, ZNF664, ZNF678, ZNF680, ZNF708, ZNF714, ZNF718, ZNF721, ZNF726, ZNF736, ZNF746, ZNF75A, ZNF761, ZNF765, ZNF776, ZNF789, ZNF814, ZNF831, ZNF846, ZNF862, ZNF90, ZRANB1, ZRANB3, ZSCAN25, ZSCAN30
Column: Table_2.xlsx-GCB_A-gene_name

Genes (854): A4GALT, ABCA1, ABCA6, ABCB4, ABCC10, ABCC4, ABHD6, ACCS, ACER3, ACOX3, ADA2, ADAM17, ADAM28, ADAM8, ADAMTSL3, ADAT2, ADCY3, ADCY7, ADIPOR2, AFF3, AFG1L, AFG2A, AFG2B, AFMID, AGO4, AK3, AK9, AKAP11, ALG10, ALKBH8, ANGPTL6, ANK3, ANKRD13C, ANKRD26, ANKRD36, ANKRD36B, ANKRD36C, ANKRD6, AOPEP, APOBEC3F, APPL2, ARAP2, ARFGEF2, ARHGAP11B, ARHGEF12, ARHGEF7, ARID4A, ARL11, ARL17A, ARMCX4, ARPC4-TTLL3, ASTE1, ASTN2, ASXL1, ATAD1, ATAD3B, ATG2A, ATG7, ATP11A, ATP7A, AUH, AUTS2, BACH1, BACH2, BCAR3, BCL11A, BCL2L1, BCLAF3, BICRAL, BIN1, BIRC6, BLTP1, BMF, BMP2K, BOD1, BORA, BORCS8, BRD8, BRD9, BRF1, BRPF1, BTNL9, C19orf12, C1GALT1, C22orf39, C2CD3, C2orf76, C3orf38, C5AR1, C5orf24, C5orf63, CA13, CADPS, CAMK2D, CAMKMT, CAMLG, CAPN15, CAPS2, CBFA2T2, CBFA2T3, CBR4, CC2D1A, CCDC122, CCDC125, CCDC150, CCDC171, CCDC18, CCDC57, CCDC7, CCSER1, CD47, CD6, CDAN1, CDC34, CDC42SE2, CDK12, CDK7, CDKL1, CDKL5, CEACAM21, CELSR1, CENATAC, CENPE, CENPI, CENPO, CEP112, CEP135, CEP164, CEP290, CEP295, CEP63, CEP72, CEP83, CEP85L, CEP89, CFAP119, CFAP20DC, CFAP251, CFAP44, CHD7, CHD9, CHIT1, CHMP7, CHN2, CHSY1, CIT, CLASP2, CLDN12, CLDN15, CLHC1, CLN3, CMPK2, CMSS1, CNPY3, CNR1, CNR2, CNTLN, CNTRL, COL4A3, COL9A2, COLGALT1, CORO7, CPSF6, CRACR2A, CRIP3, CROCC, CRYGS, CSGALNACT2, CSNK1G1, CSPP1, CTBS, CUL5, CUL9, CYB5R4, CYP20A1, DAPP1, DBF4B, DCAF16, DCAF17, DCAKD, DENND1B, DENND4B, DET1, DEXI, DGKE, DGKG, DHRS12, DHRS4L2, DHX16, DHX38, DIAPH2, DMC1, DNA2, DNAH1, DNAJC27, DNHD1, DNMBP, DOCK7, DPEP2, DPY19L2, DRAM2, DROSHA, DSE, E2F6, EDEM1, EFCAB13, EFCAB5, EHBP1L1, ELOVL5, EML6, EMSY, ENDOV, ENGASE, ENOSF1, ENTPD5, EOGT, EPHX2, EPM2AIP1, EPN2, ERAP1, ERCC6, ERCC8, ERI2, ERLIN1, ERMAP, ESR1, ESR2, ETAA1, EVC2, EVI5, EXO1, EXT1, FAM149B1, FAM156A, FAM174B, FAM177A1, FAM193A, FAM194C, FAM228B, FAM81A, FANCB, FANCG, FBXL4, FBXO34, FBXO42, FBXO46, FBXW8, FCRL5, FCSK, FEM1C, FER, FGD2, FHIP2B, FHIT, FKTN, FLAD1, FLVCR1, FMNL2, FMO4, FOCAD, FOXJ3, FRA10AC1, FRK, FRY, FRYL, FUBP3, FUOM, FUZ, GADD45A, GALNT14, GALT, GANC, GAPT, GBF1, GDPD5, GFOD1, GGCX, GGNBP2, GIGYF1, GK5, GLMN, GLYR1, GMDS, GNAZ, GOLGA1, GOLGA3, GOLGA8A, GPCPD1, GPHRB, GPLD1, GPR137B, GRAMD4, GRK5, GSAP, GTF2H2, GTF2H4, GUF1, GZF1, H2AC6, H2BC11, H2BC15, H2BC5, H3C4, H4C8, HACE1, HDAC4, HDAC8, HEATR3, HEATR5A, HEATR5B, HECTD4, HELQ, HEMK1, HERC1, HIBADH, HINFP, HIRA, HIVEP2, HMBOX1, HNRNPF, HRK, HSPA12A, HSPBP1, HUWE1, HYOU1, ICA1L, IDNK, IFT54, IFT81, IGHMBP2, IKZF2, IL12RB1, IL4R, IMMP2L, INO80D, INPP4A, INPP5B, INTS4, INVS, IQCB1, IQSEC1, IRF4, ITSN2, JAK2, JDP2, KANTR, KATNAL1, KCNAB3, KCNK6, KCNMB4, KCNQ5, KIF18B, KIF27, KLHL18, KLHL27, KMT2D, KPNA5, KYAT1, L3MBTL1, LATS1, LCOR, LCORL, LDB1, LDLR, LDLRAD4, LGMN, LHFPL2, LHPP, LIG4, LIMA1, LIN9, LINS1, LRRC37A2, LRRC37B, LRRC69, LSS, LYL1, MACROD2, MAD1L1, MANBA, MAP2, MAP3K10, MAP3K7CL, MAPDA, MAPKBP1, MARCHF3, MAST3, MAST4, MBTD1, MCM9, MDGA1, MEA1, MED12L, MED20, MELK, MELTF, MFSD2A, MGA, MGAT1, MIDN, MIGA2, MNT, MOB2, MOGS, MRM2, MRPS26, MRPS27, MRPS28, MRPS31, MSH5, MTCL2, MTCP1, MTFR1, MTG2, MTHFD2L, MTMR9, MTOR, MTSS1, MYO15B, MZF1, N4BP2L1, N4BP2L2, NAA38, NARS2, NAV3, NBEAL1, NBEAL2, NBPF11, NBPF14, NBPF15, NBPF3, NBPF8, NBPF9, NDUFAF3, NDUFAF6, NDUFV3, NEK1, NEU3, NF1, NFATC4, NFYA, NHERF1, NISCH, NKTR, NMRK1, NOD1, NOL10, NPIPB2, NPIPB3, NSUN6, NUBPL, NUCB2, NUCKS1, OGFRL1, ORC3, OSBPL7, OTUD3, OXLD1, PABIR3, PAN3, PARG, PARN, PATL1, PATL2, PAX5, PCBD2, PCCA, PCGF5, PCLAF, PCNX1, PCNX3, PDE4D, PDE8A, PDLIM2, PDPR, PDSS1, PEAK1, PER2, PEX26, PEX6, PGAM5, PHACTR1, PHACTR4, PHC3, PHKA2, PHKB, PHLPP2, PHRF1, PHTF1, PIAS3, PIGB, PIGL, PIK3C3, PIK3CG, PISD, PKP4, PLA2G15, PLA2G6, PLD2, PLEKHG1, PLEKHG7, PLGLB1, PLOD3, PLXNA3, PLXNB2, PLXND1, PMS2, PNISR, PNOC, POLD3, POM121, POMT1, PPOX, PPP3CA, PPP3CC, PPP4R3B, PRH1, PRKD3, PRKDC, PRMT3, PROSER3, PRPF40A, PRPSAP2, PSRC1, PTCH1, PTPN22, PTPRE, PUM2, PWWP2A, PYROXD2, QSOX2, QTGAL, R3HCC1L, RABGAP1, RABGEF1, RABL2A, RAD52, RAD54B, RAI1, RALGAPA1, RALGDS, RANBP10, RANBP6, RAPGEF1, RAPGEF2, RARS2, RASA2, RASAL3, RBL1, RBM10, RBM26, RBM38, RBM4, RBM48, RBSN, RECQL4, REPIN1, RER1, REV1, RFX3, RGPD2, RIC3, RIF1, RIPOR2, RMI1, RNASEH1, RNF111, RNF149, RNF25, RNFT2, RPGRIP1L, RPP38, RPRD1B, RRAGB, RRM2, RTCA, RUFY2, S100Z, SAC3D1, SAMD12, SAMD4A, SAMD4B, SANBR, SCAI, SCAPER, SCLT1, SCYL3, SEC16A, SEC22C, SEC24D, SELENOO, SENP7, SERTAD3, SETD4, SETDB2, SGMS1, SH2B2, SH2D6, SHANK2, SHROOM3, SIDT1, SIRT5, SLC12A2, SLC12A8, SLC20A2, SLC23A1, SLC23A2, SLC27A5, SLC2A6, SLC2A8, SLC35B3, SLC35D4, SLC35E3, SLC36A4, SLC38A9, SLC68A1, SLC6A6, SLC7A7, SLC9A7, SLC9A8, SLC9A9, SLC9D1, SLF1, SLF2, SLMAP, SLX4, SLX4IP, SMC5, SMG6, SMIM14, SMIM8, SMN2, SMPD2, SMURF1, SMYD3, SNED1, SNN, SNTA1, SOCS4, SP140, SPAG16, SPAG9, SPG7, SRGAP2B, SRSF8, SSX2IP, STAMBPL1, STARD4, STK3, STK36, STK38, STK39, STPG1, STX11, SUGCT, SUPT7L, SUSD3, TADA2B, TAFA2, TAPBPL, TARBP1, TASOR2, TBC1D2B, TBC1D32, TBC1D8, TBC1D8B, TBL1X, TCF20, TCFL5, TEC, TERF2, TEX35, TFCP2, TFDP1, TFEC, THADA, THRAP3, TIAM2, TJP2, TLK2, TLR1, TMCC1, TMCO4, TMCO6, TMEM128, TMEM156, TMEM183A, TMEM260, TMEM41A, TMEM59, TMTC4, TNF, TNFAIP3, TNRC18, TOMM34, TOR1AIP2, TPCN2, TPK1, TPP2, TPRG1, TRAK1, TRANK1, TRAPPC9, TRIM39, TRIM52, TRIM66, TRIO, TRMT11, TRMT2B, TRPS1, TRRAP, TSEN2, TSGA10, TSLIG3C, TSNARE1, TSPOAP1, TSTD2, TTC12, TTC13, TTC21A, TTF1, TTL, TTLL3, TTN, TULP4, UAP1L1, UBE3B, UBN2, UCKL1, UHRF2, ULK4, URGCP, USP40, USP53, USP9X, USP9Y, UVRAG, VARS1, VPS13B, VPS13D, VPS45, VSIG10, WAPL, WASHC2C, WDFY4, WDPCP, WDR27, WDR37, WDR62, WDR89, WDR90, WHAMM, WNK2, WRAP53, XKR6, XPNPEP3, XRRA1, YARS2, YEATS2, ZBTB18, ZBTB20, ZBTB24, ZBTB25, ZBTB35, ZBTB6, ZC2HC1A, ZC3H12A, ZC3H13, ZC3H6, ZCCHC2, ZCCHC7, ZDHHC21, ZDHHC7, ZFAND3, ZFAND4, ZFP62, ZGRF1, ZHX2, ZHX3, ZKSCAN1, ZKSCAN5, ZMAT5, ZMIZ1, ZMYM1, ZMYM5, ZMYND19, ZNF100, ZNF140, ZNF189, ZNF202, ZNF211, ZNF212, ZNF235, ZNF28, ZNF283, ZNF320, ZNF333, ZNF335, ZNF350, ZNF383, ZNF41, ZNF418, ZNF429, ZNF431, ZNF432, ZNF439, ZNF44, ZNF45, ZNF487, ZNF514, ZNF518A, ZNF518B, ZNF529, ZNF532, ZNF558, ZNF559, ZNF567, ZNF568, ZNF592, ZNF598, ZNF600, ZNF611, ZNF623, ZNF646, ZNF664, ZNF678, ZNF680, ZNF682, ZNF684, ZNF691, ZNF708, ZNF721, ZNF726, ZNF730, ZNF736, ZNF746, ZNF761, ZNF765, ZNF776, ZNF787, ZNF789, ZNF800, ZNF814, ZNF831, ZNF846, ZNF852, ZNF90, ZRANB1, ZRSR2, ZSCAN25, ZSCAN29, ZSCAN30, ZSCAN5A, ZSWIM8
Column: Table_2.xlsx-GCB_B-gene_name

Paper: PMC9806119 (part 2 of 4)
